Source: Rummagene, which extracts columns of genes from supplementary tables. Genes are given as human symbols even where the study used another organism, and not in the table's order.

Genes (14): XK, KCNT1, MT-CO1, MECP2, POLG, CDKL5, NIPBL, TCF4, ALDH7A1, SCN1A, CSNK1E, PPT1, NSD1, CTNNB1
Column: fcae090_supplementary_data.pdf-4-NA

Genes (14): CACNA1A, MTFMT, XK, GRIA3, TSC2, KCNQ2, FGFR2, NUBPL, ACADS, AFG2A, SOX2, WWOX, CDKL5, CHRNA4
Column: fcae090_supplementary_data.pdf-5-TSC2

Genes (14): FOXG1, SCN4A, GLB1, KMT2D, ALPL, TSC2, XK, CACNA1A, WDR26, PPP2R5D, SCN1A, TSEN54, NR2F1, TSC1
Column: fcae090_supplementary_data.pdf-6-SCN1A

Genes (15): TUBB2A, KCNQ3, XK, KCNQ2, SLC2A1, TSC2, ALDH7A1, KMT2C, HMGCS2, SCN8A, GALC, DMD, SCN1A, NALCN, NF1
Column: fcae090_supplementary_data.pdf-7-SCN1A

Genes (14): COL4A1, TSC2, RARS2, HMGA2, SCN1A, FGFR3, FOXG1, ADAR, DYNC1H1, ATP1A3, ARID1B, XK, NPRL3, CDKL5
Column: fcae090_supplementary_data.pdf-8-CNTNAP2

Genes (17): COL4A1, SCN1A, KRAS, SYNE1, ACOX1, GNAQ, DEAF1, TSC2, POLG, XK, CHD2, PDHA1, ATP1A3, KCNB1, FOXG1, SPTAN1, DNMT3A
Column: fcae090_supplementary_data.pdf-9-NPC1

Genes (10): CDKL5, MEF2C, SCN1A, NF1, TRIT1, L1CAM, SYN1, PHOX2B, FOXG1, XK
Column: fcae090_supplementary_data.pdf-11-NA

Genes (9): CDKL5, SCN2A, COL4A1, ARX, HESX1, XK, TBC1D24, STXBP1, TSC2
Column: fcae090_supplementary_data.pdf-13-del20p_not_specified

Genes (14): DDX3X, SCN2A, STXBP1, SCN1A, ADAR, CDKL5, FOXG1, SLC13A5, NSD1, TBX1, FRRS1L, KIF11, CTNNB1, XK
Column: fcae090_supplementary_data.pdf-14-KRAS

Genes (8): HSD17B10, KMT2C, L1CAM, TP53, DOCK6, CDKL5, NPRL3, XK
Column: fcae090_supplementary_data.pdf-15-NA

Paper: PMC10959483
